Source: Rummagene, which extracts columns of genes from supplementary tables. Genes are given as human symbols even where the study used another organism, and not in the table's order.

Genes (689): CNN3, NNMT, NGFR, NDUFB5, TMEM59L, GABARAP, TMOD1, PHGDH, AGAP1, PDE1C, HSPA5, EYA1, CPQ, SNAP25, SLC44A1, GPR143, BIRC7, COL4A1, FAM171A1, SOX10, ABHD2, SEMA6A, SALL1, ABCA2, GPR37, GLTP, PI15, ISG15, TAPBP, METRN, SYNM, ITPRID2, TNC, ADGRG1, RAP1GDS1, HMOX1, DPYSL5, NRXN2, CERS1, VWA1, PSEN1, ST6GAL1, PAQR6, ASB9, SEPTIN4, SORBS1, TPPP, HCN2, PSRC1, SVIP, BCAS1, S100A13, FMNL2, UBL3, OLIG1, CLCN7, TYRO3, ODC1, SPARCL1, LEF1, LRP2, SLC6A9, B3GAT3, FDFT1, BHLHE40, SOX8, REEP2, TSC22D1, ATP1B1, ITPK1, CNTN2, TMEM98, CXADR, STMN1, CDC42EP1, VEGFA, NTRK2, SHROOM2, ADGRB1, SLC26A2, SEMA5A, CNTNAP3B, CD74, MAL, POPDC1, C1orf122, ANKS1B, FBXO32, CYTH3, KIZ, ATXN10, MINDY1, FAM181B, POU3F3, PCOLCE, AHR, LPAR1, PPP1R14A, MAPK8IP1, ERMN, TINAGL1, AIF1L, ANLN, ACOT7, GATM, SYT1, TSPAN7, MPC1, GAS7, LPAR6, ARNT2, GPX3, CEMIP, GSN, MIA, PHYHIPL, CNDP1, GPR62, GPRC5B, CYFIP2, ATP1B2, PLAAT3, ITGB4, CTSC, MFAP3L, KCNJ10, HSPA2, MAG, NIPAL3, OGT, PLPP1, MAOB, APOC2, NAPRT, SOD2, BEST1, PPP2R2C, FUS, PRKCA, CAMK1D, HSPA8, YWHAQ, TTYH2, PTPRD, SOCS3, ETV5, SORL1, CXXC5, CSPG4, TMSB4X, CHID1, DCN, GAL3ST4, COL16A1, PTP4A3, CKB, SKIC2, KIF1A, F2R, CTSK, ASPA, FADS2, MGP, PNCK, IFNGR2, TYRP1, CNTNAP4, SNCB, JAM3, GLDN, PACC1, CLPTM1L, RAPGEF5, MYLK, FASN, RETREG1, MAP1B, CHN1, OSMR, KIT, SPOCK3, CDK18, MERTK, CEBPD, FBH1, MCOLN3, FAM107B, UCHL1, RHOB, LGI4, GALE, SNX10, KIF13B, ELOVL2, TIMP1, NPDC1, SDC2, AMER2, RAB35, SLC23A2, PRNP, CELSR2, EMILIN1, TMED4, CORO2B, COLGALT2, JAKMIP2, SPTBN1, SLC24A2, LGI3, FGFR2, BHLHE41, APC2, MTURN, TPRN, PHYHIP, ITIH5, POLDIP3, HLA-B, LY6E, TMEM144, PLEKHH1, POSTN, LSM2, STAM, NCDN, KCTD12, CFL2, SPOCD1, GALNT15, TF, POLR2E, NDUFAB1, CHI3L1, SCN1B, SLC22A23, KCNK1, FEZ1, ZNF488, DNM3, SLC12A2, RUNX1, FOS, GAL3ST1, VOPP1, DOCK10, FN1, RASSF2, DOCK4, CTNNA1, GAP43, APLNR, RHOU, C8orf33, ZDHHC9, AKAP6, MARCKSL1, PROX1, LAMP2, CD9, PMEL, SLCO3A1, TMTC2, PIP4K2A, ID3, TUBB2A, CAPN5, SH3KBP1, ANKRD65, AQP1, EDIL3, DTNA, NRGN, SEC11C, ACYP2, SERPINI1, SCD, TPD52, PPP2CB, PEBP1, FTH1, TNFRSF21, SREBF1, KCND3, ACSS2, BOP1, EFNA1, HILPDA, BACE1, KAT2A, VSNL1, SYN1, ARHGAP21, THY1, TUBB3, GNG7, CLMN, CBR1, NINJ2, RTKN, LIPA, COL1A2, SMOC1, HLA-A, GCSH, COL18A1, SLC7A5, DNAJC6, LRRC8D, PTPN13, GHR, BAALC, KLK6, RNF13, ARLN, AEBP1, TUBB4A, ENPP2, EEF1A2, DKK3, ERBIN, ABHD16A, OLIG2, PACS2, APOD, HEY1, PCSK1N, CADM4, HHATL, USP5, HP, BTG3, CTNND2, HIPK2, RCAN1, C1QL1, TNFRSF12A, POU3F2, GJB1, MTMR10, DEGS1, PLPP2, EMC10, RAB40B, ZMIZ1, MT3, ANKIB1, SORT1, LARP6, CAMK2N1, NR2F2, TM7SF2, PCSK6, ITM2C, SEZ6L2, TMOD2, UXT, COL4A2, SRCIN1, SERINC1, CHI3L2, SERPINF1, ACTN2, HADH, IGFBP4, PLP1, AQP4, STMN4, ELAVL3, STMN3, SLC6A8, SLC31A2, BGN, FAT1, ADORA1, MID1IP1, AMD1, QDPR, KAZN, NREP, DPYSL3, PLA2G4C, GOLGA7, FCER1G, APLP1, LRPAP1, VWF, CTSL, TMEM126B, SLC17A7, S100A6, SERINC5, TTYH1, SLC5A11, IFITM2, GSDMD, CLCN4, PHLDB1, LDLRAD4, TSC22D4, CA2, SERPINE2, BCR, NKX6-2, SLC7A14, PEX5L, CIITA, SIRT2, ITIH2, SOX2, IFI6, PDK2, GPM6A, NPTXR, SEPTIN8, TP53INP2, CCND1, NDRG1, EPS8L2, DBI, HLA-DRA, CLU, NACAD, GPR37L1, ZFTRAF1, MYDGF, IL33, RNASE1, GJC2, HBA1, NSG1, CFH, BEX1, RCBTB2, PRKAR1A, ENG, H2AZ1, IGFBP7, TUBA1A, CXCR4, PLEKHB1, RALGDS, COXFA4L2, PSAT1, JOSD2, APOE, PLAT, RTN1, SCRIB, SEMA3B, GPM6B, H1-10, ADAMTS4, LHFPL6, JUNB, CTHRC1, CPLX2, SNX1, CHADL, SGCB, TMEM151A, RHOJ, APBB1, PTPRZ1, COMMD3, LY96, TNFRSF19, G6PC3, TUBA1B, MOG, BTBD3, FAM107A, UGT8, UNC5B, TLE5, SPRY4, CERS2, SCD5, CLIC4, FLOT2, SGK1, CRIP2, ENC1, ELMO1, COX5B, CSF1, DNER, CTSB, FAM168A, ANGPTL7, SELENOW, PRR18, IGFBP5, DBNDD2, ATP6V0E2, MATN2, HSPE1, CAPN3, FBXO7, MYEOV, ELOVL1, FLOT1, MVB12B, CHST6, ATP8A1, EVL, FOLH1, SCARA3, CPE, FSCN1, ITGB8, GABARAPL2, PLLP, MLANA, DDR1, SERPINA3, PHACTR1, SLC22A17, PLXNB1, TMBIM1, EIF4H, PRRC2B, APP, KIF5C, SOD1, GDI1, FGF1, AFG3L2, PMP2, SYP, CRYAB, TMEM178A, SLC38A5, RTN4, S100B, NDRG4, NCAM1, TXNIP, GFAP, RDX, FGL2, PHLPP1, FAM222A, A2M, B2M, CHL1, TMTC4, MMP2, IGFBP2, FXYD1, TSPAN3, RHBDD2, PADI2, IGFBP3, CLDN11, CNP, SPOCK1, SNTB1, TUBB2B, APOC1, LONP2, ARPP19, NRCAM, FGFBP2, CALM1, HAPLN2, GJB2, SCRG1, DPYSL2, SLC13A3, SMIM29, DHCR24, ADCK5, B4GAT1, GNAI1, SPP1, RTN3, B3GAT1, OMG, QKI, S1PR5, HEPACAM, OPN3, TBXAS1, BMERB1, LTF, KIF1B, CCK, ACOT13, SLAIN1, LAMC3, SEMA7A, MDK, MLC1, ITGA10, DIXDC1, BMP7, SIK3, YWHAH, GNAO1, ITGA1, NFASC, SERPINH1, INPP5F, ERBB3, SPRY1, CITED1, ITPKB, S100A1, OLFM1, TRIM47, EFHD1, BASP1, VGF, NDRG2, CLDND1, KCNMB4, LAPTM4B, GPHRA, EML2, PCDH10, IFIT1, CDH19, CHURC1, PTP4A2, PRKAR1B, UGCG, CARNS1, MAP1A, MBP, PRDX1, SLC48A1, COXFA4, LMTK1, KHDRBS3, ENO2, LHPP, TMEM87A, GRM3, UQCRB, SLC1A3, LANCL1, PHIP, RHPN1, MOBP, FA2H, RNF130, PAQR4, ZNF706, NICOL1, CD14, ANGPTL4, ANKRD40, MPP2, DCT, CADM3, IGSF8, TMEM184B, ARHGAP23, AK5, HLA-C, PCDH9, MAP7, PRUNE2, CADM2, SLC2A1, PAQR8, EEIG1, ZMIZ2, NDN, GRIA2, RASD1, TSPAN4, MLPH, NID1, TREM2, VPS28, MYRF, MGST1, DNM1, CAMK2B, FAIM2, ALCAM, TMEM63A, C3, CCL2, PHLDA3, NEFL, SNRNP70
Column: media-3.xlsx-Supp_Table_3-Supplemental_Table_3_Summary_Spearman_coefficients_for_all_samples
Caption: and extra-cranial sites (4 tissues) from two melanoma patients with leptomeningeal involvement (Figure 1A, **Supplemental Table 1**)

Genes (283): ETV5, CPLX2, FAIM2, ADCK5, PMEL, HBA1, COL1A2, CADM3, HSPA8, ENO2, KIZ, ADAMTS4, EVL, TTYH1, F2R, YWHAH, VEGFA, ASB9, GAL3ST4, GDI1, UGCG, TLE5, AEBP1, PNCK, LRP2, BIRC7, OLFM1, TSPAN4, RHOJ, NR2F2, CCK, CLPTM1L, ITGA10, AQP1, PTPN13, IGFBP2, ADGRB1, CPE, RCBTB2, IL33, C1QL1, SLC13A3, GPHRA, VGF, MYDGF, ATXN10, EEF1A2, CDH19, CAMK2B, GHR, LHFPL6, FGFBP2, HADH, CTSL, IFITM2, SERPINF1, TNFRSF21, SLC1A3, RHPN1, CSPG4, CD14, ENC1, CFH, FXYD1, CEBPD, GJB1, TNFRSF19, ODC1, SNX10, SMIM29, PTP4A3, SHROOM2, MT3, COL4A1, SH3KBP1, BHLHE40, JUNB, ITGA1, SOCS3, TUBA1A, BGN, HLA-DRA, SERPINH1, BMP7, TMED4, MAOB, MGP, POLDIP3, SYT1, MERTK, NCDN, NDRG2, BEX1, ZMIZ1, SPRY1, H2AZ1, GABARAPL2, PMP2, FCER1G, SPRY4, SNX1, ERBB3, CAMK1D, C8orf33, SCRIB, EPS8L2, SKIC2, ISG15, PI15, LGI4, TSPAN7, TM7SF2, TUBA1B, RNASE1, FGL2, GALE, FLOT2, MCOLN3, RTN1, SYP, IGFBP4, TINAGL1, PLAT, DCN, OSMR, CHN1, B4GAT1, ZMIZ2, MATN2, SLC17A7, SLC26A2, LRPAP1, GPRC5B, TIMP1, DTNA, CLCN7, TPD52, MDK, VSNL1, KAT2A, PRKAR1B, NAPRT, SDC2, TBXAS1, DNM1, ABHD2, BCAS1, A2M, CEMIP, SNCB, CKB, IGFBP3, CLU, HILPDA, APOD, SNRNP70, NRXN2, JAM3, EYA1, CHID1, PHACTR1, APLNR, APOC1, H1-10, UCHL1, FADS2, CAPN5, DKK3, DNER, PRRC2B, GNG7, VWF, NPTXR, AKAP6, ATP1B2, BAALC, BOP1, TXNIP, NDRG1, INPP5F, KCTD12, RUNX1, CXCR4, SLC2A1, FN1, TMSB4X, BASP1, PSAT1, IFNGR2, ENG, EMILIN1, SNTB1, NPDC1, SYN1, COL18A1, GABARAP, CHI3L1, GRIA2, SERPINE2, MOBP, CNN3, ZFTRAF1, COL16A1, KIT, FUS, ATP6V0E2, ITPRID2, HEY1, HLA-C, NREP, NEFL, MLPH, PCOLCE, CTSC, SEMA5A, C3, ID3, NRGN, STMN3, LSM2, HLA-B, GPR143, SPTBN1, COXFA4L2, RHBDD2, TSC22D1, S100A6, SPP1, TAPBP, ARNT2, PHLPP1, SERPINA3, BCR, SNAP25, LY6E, APP, GFAP, AQP4, CHI3L2, PLEKHB1, PRKCA, CD74, LEF1, SLC22A17, TSPAN3, OGT, UXT, FAM107A, TMEM59L, VOPP1, CYFIP2, MBP, COXFA4, GSDMD, GJB2, NDN, IGFBP5, PCSK1N, FBH1, KHDRBS3, FOS, CTHRC1, EML2, FDFT1, GAS7, IGFBP7, CNTNAP3B, CRIP2, ELOVL2, THY1, ANGPTL4, NID1, CHL1, LPAR6, AHR, TYRP1, PRKAR1A, FLOT1, VPS28, PHYHIP, ANGPTL7, COL4A2, OPN3
Column: media-3.xlsx-Supp_Table_4-Supplemental_Table_4_Summary_Spearman_coefficients_for_LMD
Caption: and extra-cranial sites (4 tissues) from two melanoma patients with leptomeningeal involvement (Figure 1A, **Supplemental Table 1**)

Genes (8): ATF2, ELK1, MYC, TP53, STAT1, ATF1, MAX, PAX6
Column: media-3.xlsx-Supp_Table_5-Supplemental_Table_5_Target_gene_signatures_for_MAPK_and_mTOR
Caption: and extra-cranial sites (4 tissues) from two melanoma patients with leptomeningeal involvement (Figure 1A, **Supplemental Table 1**)

Genes (8): PDGFRA, PDPN, PDGFRB, CD74, FAP, ACTA2, S100A4, CD70
Column: media-3.xlsx-Supp_Table_5-Unnamed_3
Caption: and extra-cranial sites (4 tissues) from two melanoma patients with leptomeningeal involvement (Figure 1A, **Supplemental Table 1**)

Paper: PMC10769278
